Paper: PMC5226615
Source: Rummagene, which extracts columns of genes from supplementary tables. Genes are given as human symbols even where the study used another organism, and not in the table's order.

Column: oncotarget-07-50708.nxml--Gene_and_location_biochemical_marker
Genes (7): GRIA1, GRIA3, HCRTR1, KCNK18, MTHFR, SLC6A4, STX1A
